Paper: PMC7419291
Source: Rummagene, which extracts columns of genes from supplementary tables. Genes are given as human symbols even where the study used another organism, and not in the table's order.

Column: 41598_2020_Article_70546.nxml--OOs_NBS_vs_BS
Caption: OOs, whereas only two DEGs were present in FCs (Supplementary file 8 and Table **3**)  Differentially expressed gene DEGs (false discovery rate (FDR) < 0.05) calculated between the two seasons (non breeding season NBS, breeding season) for oocytes (OOs) and follicular cells (FCs)Human and cattle orthologAPOELOC102397479PLXNA4IGF2FOLR2CD14SPP1CD163CTSSGTF2IRD2IL1BLOC112581169CCL1CTSKregakine 1MSR1RUNX2LOC102404545CYP11A1HSPA1ANMBLOC112582161
Genes (12): APOE, CCL1, CD14, CTSK, CTSS, FOLR2, IGF2, MSR1, NMB, PLXNA4, RUNX2, SPP1

Column: 41598_2020_Article_70546.nxml--FCs_NBS_vs_BS
Genes (17): APOE, CCL1, CD14, CD163, CTSK, CTSS, CYP11A1, FOLR2, GTF2IRD2, HSPA1A, IGF2, IL1B, MSR1, NMB, PLXNA4, RUNX2, SPP1
